Gene lists read by software from the paper's tables and supplementary files (Rummagene). Names were converted to human gene symbols, whatever the organism studied; row order is not kept.

Genes (24): YBX1, LUC7L2, BRIX1, SPOUT1, EBNA1BP2, MBNL1, SIRT7, EIF4A3, VAT1, PABPN1, GOT2, TARDBP, WDR18, FEN1, RPL3, UQCRC2, C1orf35, TUFM, HNRNPAB, HNRNPA3, ILF2, CNP, MACROH2A1, LUC7L
Column: aaz2590_Table_S2.xlsx-proteins-Gene_names
Caption: aaz2590_Table_S2.xlsx

Genes (53): RBMX, COL5A3, TBC1D9, C1orf35, GOT2, TARDBP, PKM, CD2BP2, RSL1D1, CNP, MRPL10, YBX1, HNRNPAB, SNX4, SIRT7, ILF2, VAT1, TCEANC2, MACROH2A1, PSMD12, RPL3, MBNL1, SYT17, HNRNPA3, PABPN1, FAM162B, GOLGA2, NTN4, EIF4A3, EBNA1BP2, BRIX1, TUFM, WDR18, LUC7L, RBM4, FEN1, ACTBL2, EIF4A1, NADK, ARHGAP28, GMCL1, ZFYVE28, HOXD4, HNRNPC, UQCRC2, HDAC1, SPOUT1, LUC7L2, RNF2, LMOD2, ULK2, CLTC, ALMS1
Column: aaz2590_Table_S2.xlsx-peptides-Gene_names
Caption: aaz2590_Table_S2.xlsx

Paper: PMC7439345
